Paper: PMC3601163
Source: Rummagene, which extracts columns of genes from supplementary tables. Genes are given as human symbols even where the study used another organism, and not in the table's order.

Column: onci-2-e22943.nxml--Antigen
Caption: of signal transduction cascades that are essential for homeostasis, proliferation or interaction with the microenvironment.**3**  Table 3. Efficacy and toxicity of immunotherapeutic strategies targeting leukemia-associated antigensCD33CD44CD47CD123WT1
Genes (5): CD33, CD44, CD47, IL3RA, WT1
